Source: Rummagene, which extracts columns of genes from supplementary tables. Genes are given as human symbols even where the study used another organism, and not in the table's order.

Genes (353): AATF ABCB1 ACTB ACTR2 ADARB1 ADCYAP1 ANAPC10 ANAPC11 ANAPC16 ANLN APP ARF1 ARL8A ARL8B ASCL1 ASNS AURKA BCCIP BCL2L1 BECN1 BEX2 BOD1 BOD1L2 BORA BRCC3 BRIP1 BTC BUB1 BUB3 C2CD3 CALM3 CAMK2N1 CASP3 CBX3 CCDC69 CCNA2 CCNB1 CCNB1IP1 CCNB2 CCNC CCND1 CCNDBP1 CCNG1 CCNG2 CCNH CCNYL1 CDC23 CDC25C CDC27 CDC6 CDK1 CDK2 CDK20 CDK4 CDK5R1 CDK5R2 CDK8 CDKN3 CENPT CEP120 CEP85 CETN3 CHMP1B CHMP2B CHTF8 CIB1 CITED2 CKAP2 CKAP5 CKS1B CKS2 CLIC1 CLOCK CLTCL1 CNEP1R1 CNOT12 CNOT6 CNOT8 CNPPD1 CPAP CSNK1A1 CSNK1E CSNK2A2 CTNNB1 CUL4A CUL9 CXCR5 CYP26B1 DCTN1 DCUN1D3 DDIAS DDIT3 DMRT1 DRG1 DUSP1 DUSP3 ECD ECT2 EFHC1 EID1 EIF4G2 EMD ERCC6 ERH EVI2B EZR FAM107A FBXO4 FBXO7 FBXW7 FGF8 FIGN GADD45A GAS2 GAS2L1 GATA6 GMNN GNAI2 GPR132 GRK5 GSPT1 HAUS2 HAUS6 HDAC2 HDAC3 HEPACAM2 HES1 HMMR HORMAD1 HSP90AA1 HSP90AB1 HSPA2 HUS1B IK IL10 ING2 INHBA INS INSM2 INSR INTS7 IPO5 IPO7 IST1 KAT2B KIF11 KIF20A KIF23 KLHL42 KNSTRN KPNB1 KRT18 LAMTOR5 LFNG LLGL1 MAD2L1 MAD2L1BP MAP2K1 MAP2K6 MAP4 MAPK3 MAPRE1 MARK4 MCM3 MCMDC2 MCTS1 MIF MIIP MLF1 MNAT1 MPLKIP MSX2 MZT1 NABP2 NDE1 NDEL1 NEK1 NEK2 NEK3 NEUROD1 NFE2L1 NINL NLE1 NOLC1 NPM1 NPM2 NSFL1C NSL1 NSMCE2 NTMT1 NUDT15 NUP37 NUP43 NUSAP1 ODF2 ORC6 OVOL1 PAFAH1B1 PARD6G PCGF2 PCID2 PDCD2L PDCD6IP PDGFRB PEA15 PELO PHF23 PHGDH PHIP PIK3C3 PIM1 PIWIL2 PLK1 PLK2 PLRG1 POC5 POLD2 POLDIP2 POLE3 POU4F1 PPM1D PPME1 PPP1CC PPP2CA PPP2R2C PPP2R2D PPP2R5B PPP6C PRC1 PRIM1 PRIM2 PRKAA1 PRKAA2 PRKACA PRKAG1 PRKAG2 PRMT5 PRR11 PSMA1 PSMB1 PSMB5 PSMC1 PSMC2 PSMD10 PSMD11 PSMD12 PSMD14 PSMD2 PSMD6 PSMD7 PSMD8 PSME3 PSMF1 PTPRK PTTG1 PUM1 RACGAP1 RAD1 RAD17 RAD23A RAD50 RAD51C RALB RAN RANBP1 RASA1 RCBTB1 REC8 RFC3 RFC5 RFPL1 RGS14 RHOA RIOK2 RNASEH2B RNF167 RNF212B RPA3 RPS3 RPS6 RRAGA RRAGC RTTN SDCBP SENP2 SFN SFRP1 SH3GLB1 SKA1 SKA2 SKA3 SKP1 SKP2 SLC39A5 SLFN11 SLX4 SMC4 SMPD3 SPAG5 SPC25 SPDL1 STAMBP STARD9 STEAP3 STK10 STOX1 SUGT1 SUN1 SYCE2 TAOK3 TDRKH TERF2 TERT TET2 TEX19 TFDP1 TGFB1 TGM1 THBS1 TIMP2 TIPRL TLK2 TM4SF5 TMEM14B TOM1L1 TOP2A TOP3A TPX2 TRIP13 TSG101 TTK TUBA1B TUBB2A TUBE1 TUBGCP3 TYMS UHRF2 UIMC1 USH1C USP16 USP29 UVRAG UXT VRK1 YWHAB YWHAE YWHAG YWHAQ ZFP36L1 ZFP36L2 ZNF207 ZNF318 ZNF385A
Column: pone.0286414.s006.xlsx-Sheet1-Table_S2_The_354_cell_cycle_related_genes_used_to_perform_consensus_clustering
Caption: (**S2 Table**)  A total of 354 The cell cycle related genes used to perform consensus clustering.(XLSX)  Click here for additional data file

Genes (98): ALCAM ALDH1A1 ALOX12B ASPRV1 CENPF CLDN17 CLIC3 CNFN COL10A1 CRCT1 CRNN CST6 CYSRT1 DEFB1 DMKN DPYSL3 DSG1 DSG2 E2F7 ECT2 ENO2 EPCAM EPS8 FADS2 FN1 FOXM1 FZD7 GOLIM4 GPC3 GPX2 HEY1 HSPG2 IGFBP5 ISYNA1 IVL KCNS3 KLK12 KLK5 KLK7 KRT1 KRT10 KRT16 KRT19 KRT6B KRT78 KRT8 KRTDAP LCE3D LYNX1 MBOAT1 MLF1 MMP7 MRAP2 NCAPD2 NCEH1 NTRK2 NTS PADI3 PEG10 PI3 PNLIPRP3 POSTN PRR9 RAD51AP1 RHCG S100A12 S100A7 S100A7A S100A8 S100A9 SBSN SDR9C7 SIX4 SLPI SLURP1 SMC4 SOX2 SPINK5 SPINK6 SPINK7 SPP1 SPRR1A SPRR1B SPRR2G SPRR3 SULF1 SULT2B1 TFRC TGM1 TGM3 TOP2A TSPAN18 TXNRD1 UCHL1 UGT8 UPK1B WFDC12 WNK2
Column: pone.0286414.s007.xlsx-Sheet1-Table_S3_The_100-gene_NTP_classifier
Caption: Fig 4A, **S3 Table**  The 100-gene NTP classifier.(XLSX)  Click here for additional data file

Genes (22): CCDC169 CERS4 CHRNE DCTN4 DDX41 DEFB1 ENDOU GADD45A GALNT6 HES5 KIF1A KRT18 MMP25 MNMIP1 NFIL3 RAC1 RAC2 RASGEF1B SCNN1D SH3BP2 UBE2D2 USHBP1
Column: pone.0286414.s008.xlsx-Sheet1-Table_S4_The_lasso_coefficients_of_corresponding_genes_in_the_prognostic_signature
Caption: **S4 Table**  The lasso coefficients of corresponding genes in the prognostic signature.(XLSX)  Click here for additional data file

Paper: PMC10615317
